Gene lists read by software from the paper's tables and supplementary files (Rummagene). Names were converted to human gene symbols, whatever the organism studied; row order is not kept.

Genes (6): IGFBP1, IGFBP4, IGFBP3, IGFBP7, IGFBP5, IGFBP6
Column: biology-14-00747.nxml-Table_1-Isoform

Paper: PMC12292253
